Source: Rummagene, which extracts columns of genes from supplementary tables. Genes are given as human symbols even where the study used another organism, and not in the table's order.

Genes (572): POC1A, KIF20A, CNN3, PEG10, HMGN2, ATP1A2, FABP5, CDK1, AQP4, ADRA2A, CDC20, TNR, NKAIN4, HEPACAM, FRZB, H2AX, HSPA8, TUBB4B, TMEM132B, FBXO32, ZWINT, KCNG1, HNRNPH1, EDNRB, FOXM1, CCNB2, PTMS, VRK1, ATF3, SSTR2, ACAT2, ANXA5, CENPN, JUNB, PMP2, MSMO1, RNASEH2A, KNSTRN, GPD1, PKMYT1, LGALS3, ZEB1, MDFI, PSIP1, TLE4, TFAP2C, GADD45G, SPARCL1, RDX, CENPW, KIFC1, RGS16, MT1E, CCDC34, DEPDC1, MSI1, NRN1, CDCA5, H2BC8, SPAG5, HMMR, RPS2, CCNB1, TCIM, UBE2C, EMX2, IGFBP7, BCL11A, ACTR3B, AURKB, TUBB2A, EOMES, MXD3, FOS, BTG2, TUBA1B, BCAN, ARC, UCHL1, PRDX1, BAALC, TMPO, GPM6B, SEPTIN7, CPE, HES5, ZFP36L1, VCAM1, GCA, COL1A2, DNER, SNRPB, SIX3, EGR1, TTYH1, GMNN, NPTX2, PCDH9, HES6, SOX11, HMGN1, STMN2, WLS, TPM2, CEBPD, UHRF1, SYT4, DIO2, ID1, EZH2, ENC1, RACGAP1, SMC4, LSM5, MELK, HMGB3, CSPG5, SNRPG, CENPM, FIBIN, FABP7, LRRC4C, CTNNB1, CRB2, ASPM, ALDOA, OIP5, TSC22D4, EFNA5, H1-2, RARRES2, HNRNPD, FGFBP3, DKK3, IFITM3, RAD21, NES, GRM3, NEUROD2, HEY1, H4C3, UBB, TUBB, AKAP12, DOK5, B2M, SDC2, CXCR4, H1-10, GAD2, IQGAP2, GPX3, CDC45, NKAIN3, TMSB4X, PFN2, MNS1, ETV1, CXCL14, BRCA1, EPHB6, TMOD1, SFRP2, RUNX1T1, S100A6, SEPTIN11, CALM2, LSM4, KIF23, RAN, DCXR, DDIT4, IFI27L2, PPP1R17, GAPDH, TPPP3, ECT2, CST3, MAD2L1, KIF2C, KLHDC8A, MCM4, CDCA7, FEN1, CDC25B, RASGEF1B, JPT1, BNIP3, PON2, F3, S100B, TUBB2B, MIS18BP1, CARHSP1, ABHD3, CSRP2, MROH8, NUF2, GTSE1, APOLD1, LRATD1, PRC1, NDRG2, ACSBG1, PHLDA1, STK17A, ZNF503, SMOC1, METRN, DNAJC9, SYNE2, PPIA, LYPD1, TNC, SELENOP, RPS12, SNCA, GPM6A, CTHRC1, RGCC, E2F1, DDAH1, APOE, MT2A, CITED2, TIMP3, BTG3, CENPF, ASCL1, MYC, NMU, OLFM2, STOM, KLF6, H2AZ2, EEPD1, PSAT1, DNAJB1, PKM, ARL4A, HSP90B1, RAB31, DTYMK, CCND1, SATB2, ID2, HJURP, SOX9, EMP2, PCDH17, MKI67, CENPV, TPI1, SFRP1, LIMCH1, PENK, GAD1, NPAS4, FANCI, PTPRS, TGIF1, BUB1B, IGFBP5, KIF15, SEMA5A, MAFB, DMRTA2, LTBP1, RIT2, RNASEH2B, NR4A1, CALM1, BHLHE22, CADM2, SPC24, OLIG2, FBXO5, ELAVL2, DLX1, HNRNPAB, PCNA, ANP32E, CLIC1, SP9, AURKA, CDCA7L, RASD1, IFI6, FDPS, MEIS2, HSPA5, STMN4, RPA3, PDZRN3, SLC1A3, MCM5, MFAP4, PLTP, LDHA, RAD51AP1, PDPN, NXPH1, NTRK2, LMNB1, LUZP2, RANBP1, BIRC5, NDP, GDPD2, MYBL2, CCNA2, PBK, IGFBP2, RRM2, INSIG1, PTTG1, TLE1, SFPQ, FSTL1, CDO1, GSX2, PA2G4, CENPA, LMO4, FBLN1, NUCKS1, NUSAP1, SLC6A11, SYT1, CCN1, VIM, CYB5D2, ECRG4, MDK, OAT, NRG1, MOXD1, KIF11, GINS2, IER2, ZIC1, ANXA2, PLPP3, HMGCS1, DEK, DLX2, PLK2, HSPA2, H1-0, NPY, DLX5, CIP2A, H2BC21, UBE2S, CLSPN, SHD, SAT1, PAX6, PPP2R2B, PSRC1, ID3, GNG11, C21orf58, HLA-E, JUN, RND3, TUBA1A, NR2F1, SCRG1, CDT1, CD9, MGST1, HES4, DDX39A, BTBD17, SMC2, HOPX, HSPB1, MCM6, ZFP36, ITM2A, GAP43, LGALS1, DLL3, HELLS, PLAT, CKAP2, BARD1, NELL2, MEST, NTM, PLK1, CFAP276, FOSB, BUB1, PCLAF, KPNA2, SOCS3, GLUD1, DUSP1, MT1X, LIG1, CHEK1, NASP, INA, SPRY1, CRYAB, PTPRZ1, SGO1, CD63, COL20A1, MACROH2A1, HTRA1, RPL41, CDC42EP1, RBFOX1, NKX2-1, USP1, TTK, TFPI, SLC25A5, PTN, SLA, CDKN3, COL9A1, ESCO2, CKS1B, CELF4, NDC80, SERPINE2, TSPAN7, HMGN5, CENPE, NEUROD6, PTMA, CDC6, NCALD, GPC4, PHGDH, LITAF, ALDOC, DLL1, CDCA4, SLCO1C1, RBP1, H2AZ1, CDCA2, CCNE2, HMGB2, TROAP, APOD, DLX6, ITM2C, PDGFRA, IDI1, FXYD1, RHOB, TUBA1C, AKR1C3, HNRNPA3, NR2F2, GNG3, ANP32B, CCND2, RAD51, UBE2T, GADD45A, S100A13, OLIG1, COTL1, MCM7, CKS2, ANXA1, NEFM, ORC6, ID4, RHEB, CDCA8, CKB, DLGAP5, CENPU, DHFR, CCN2, GFAP, ASF1B, BAMBI, SGO2, TACC3, HEPN1, CD99, SOX3, TUBB6, ARHGAP11A, HSPA1B, HLA-B, MCL1, CD82, HNRNPA2B1, DUT, DBI, HSPA1A, CDCA3, PPM1K, CENPK, PIMREG, RRM1, DYNLL1, CENPH, TK1, S100A16, FAM111A, ELAVL4, SPARC, KIF22, CLMP, RFC4, TMEM100, IDH2, CCNA1, RAMP1, GMPR, MCM2, SHCBP1, PROM1, GAS1, ATAD2, SOX4, TMEM158, CXCL12, INSM1, LHX2, TYMS, CDKN2C, EEF1B2, EGFR, ENO1, PLP1, MASP1, NCAPH, HES1, BCHE, GLI3, HSP90AA1, PCP4, RBMX, TOP2A, SPC25, DACH1, GADD45B, MT3, HMGB1, FAM107A, MFGE8, GSX1, RASL10A, TAGLN2, GGCT, MCM3, TPX2, EMP3, PEA15, DYNC2I2, GATM, NEK2, NNAT, FST, ARL6IP1, LRRC3B, ZFP36L2, ARL6IP6, LAMP5, CLU
Column: 41467_2020_17186_MOESM4_ESM.csv--Differential_gene_expression_of_each_fetal_cluster_vs_all_others
Caption: Total and CD**1**  Supplementary data 1

Genes (570): CXCL12, NKAIN4, CKAP2, SHCBP1, ARHGAP11B, CTHRC1, RBMX, GAS1, ZEB1, H2AZ2, CDC42EP1, TUBA1A, CDCA3, RASD1, GAD2, NR2F2, CENPH, H1-10, ATF3, AURKA, MOXD1, GTSE1, CYB5D2, JUN, PROM1, CCNB2, NES, MT1X, NELL2, RASGEF1B, BUB1B, CENPW, HSPA1A, VCAM1, EEF1B2, MT2A, SYT1, TNC, FEN1, STMN4, MCM7, NEUROD6, CKS1B, TPX2, KIF23, H1-0, DEPDC1, LUZP2, NEUROD2, RPS2, CDCA8, EDNRB, LRRC4C, IGFBP5, S100A6, OIP5, STK17A, RAD21, MFAP4, GNG11, HMGB3, PLPP3, ANXA1, H2AZ1, DKK3, RBFOX1, SAT1, TUBB2A, H1-2, MCM5, KIF15, MIS18BP1, TLE4, CCNB1, CDCA7, HTRA1, FDPS, DDAH1, NKX2-1, CLIC1, COL9A1, CXCL14, RFC4, SIX3, NCALD, INA, SNRPG, RAMP1, SPARCL1, FOS, ARL4A, TFPI, PTPRZ1, PTN, CDCA5, CDKN3, CLU, SFRP2, BUB1, RPL41, ZIC1, C21orf58, IFITM3, CENPA, FGFBP3, HSPA5, SGO2, TLE1, LIG1, NNAT, DNAJB1, PLP1, ARHGAP11A, MYC, TMPO, BTG2, TFAP2C, BTBD17, PLAT, GDPD2, COL20A1, HES6, NUF2, NDC80, RAD51, TUBA1C, CDT1, FAM107A, ARL6IP1, DLX6, SP9, SOX11, SLA, OLIG1, HNRNPH1, TTYH1, UBE2S, SGO1, HMGB2, GADD45G, LSM5, LSM4, TUBB, EMX2, CCN2, GAD1, ASCL1, RHEB, CSRP2, AKR1C3, S100B, NR4A1, GPD1, CLSPN, MAFB, ARL6IP6, PPP2R2B, BCL11A, FABP7, PPIA, FIBIN, CCND2, PKMYT1, E2F1, CDC20, GLUD1, NRG1, ACTR3B, MGST1, TSPAN7, HES4, DHFR, HLA-E, PENK, CRB2, KNSTRN, BTG3, SERPINE2, ZFP36, SOX3, RNASEH2B, SCRG1, NR2F1, PTMS, CKS2, IQGAP2, NDP, SLC6A11, HMGB1, DLX5, ID2, LGALS1, CD99, TUBB2B, CALM2, DUT, KIF20A, HSPA1B, RANBP1, HNRNPA2B1, PCLAF, DOK5, HMGCS1, RIT2, PLK1, DLL1, CDC45, DTYMK, BCHE, NEFM, GMPR, ARC, IDI1, SOX9, NASP, TPM2, POC1A, UHRF1, BIRC5, TMOD1, RBP1, APOD, S100A16, CDCA2, SPARC, AURKB, TMEM132B, TOP2A, USP1, ATAD2, IER2, STMN2, LRATD1, FSTL1, SMC2, COTL1, DUSP1, PLK2, MXD3, LTBP1, EEPD1, ITM2C, EMP3, HES1, KPNA2, CDK1, APOE, AQP4, HSPA8, CCND1, GAPDH, PEA15, BHLHE22, TPPP3, MCM4, DYNLL1, GPX3, CENPM, PEG10, ORC6, TROAP, HOPX, PAX6, SHD, GNG3, TMEM100, LAMP5, TACC3, CDCA7L, PDZRN3, RUNX1T1, SYNE2, CRYAB, EPHB6, CDC25B, SOX4, UBE2T, NRN1, HNRNPAB, CNN3, CENPU, PCNA, NXPH1, TCIM, PLTP, ID1, MASP1, LDHA, MDK, PTPRS, CST3, DLX2, ITM2A, TIMP3, FRZB, NPTX2, SEMA5A, ELAVL4, SFPQ, H4C3, CFAP276, HNRNPA3, STOM, JPT1, HSP90AA1, CD82, ZFP36L2, DDIT4, ETV1, FXYD1, SPAG5, HELLS, TUBB6, MEST, PSRC1, RAD51AP1, DYNC2I2, ZNF503, NTRK2, ECT2, CHEK1, DLGAP5, CARHSP1, OAT, ENO1, PCDH9, HSPA2, HJURP, ATP1A2, LMO4, GATM, IFI27L2, MAD2L1, KIF11, CELF4, CCNA2, HNRNPD, NKAIN3, RND3, HMMR, HMGN1, RACGAP1, BAALC, IDH2, HSP90B1, TK1, METRN, PA2G4, SNCA, SELENOP, ECRG4, MACROH2A1, ADRA2A, ACAT2, DLL3, LRRC3B, PRC1, GFAP, HSPB1, RARRES2, PDPN, FOSB, CPE, PCP4, SMC4, INSIG1, RGS16, HES5, SNRPB, CDC6, CDO1, IGFBP7, SPC24, CD9, RAN, NCAPH, AKAP12, MCM2, CD63, MYBL2, GPM6B, FOXM1, COL1A2, HEY1, IFI6, FABP5, RAB31, MFGE8, SLC1A3, ZFP36L1, SLCO1C1, LMNB1, TMEM158, CCNE2, EGFR, DLX1, SDC2, CENPN, DACH1, RRM2, DBI, UCHL1, RGCC, SFRP1, DDX39A, RNASEH2A, CTNNB1, SPRY1, CENPF, KIFC1, KCNG1, MSI1, CENPK, SATB2, GAP43, NPY, WLS, FST, B2M, GMNN, MCM6, FBXO5, LIMCH1, CCN1, ANP32E, DNAJC9, CDKN2C, LGALS3, ACSBG1, TUBA1B, SPC25, RDX, BNIP3, GRM3, KLHDC8A, GGCT, TYMS, FANCI, CLMP, HLA-B, OLIG2, PBK, ASPM, FBLN1, DIO2, PRDX1, PKM, H2BC21, EGR1, HMGN5, PHLDA1, PPP1R17, MDFI, BARD1, VRK1, GSX1, HEPN1, GLI3, GCA, LYPD1, PMP2, CSPG5, DEK, JUNB, CALM1, NMU, APOLD1, MSMO1, ALDOA, TTK, TMSB4X, MT3, MCM3, PIMREG, DNER, ZWINT, KLF6, NDRG2, MELK, TPI1, BRCA1, NUSAP1, OLFM2, TGIF1, MNS1, CENPV, ABHD3, CDCA4, UBE2C, PON2, EMP2, ANP32B, UBB, GPM6A, MT1E, IGFBP2, SLC25A5, TNR, PPM1K, S100A13, MEIS2, CADM2, MCL1, F3, SSTR2, FBXO32, PSAT1, GINS2, NUCKS1, GSX2, MROH8, HEPACAM, PSIP1, INSM1, GADD45A, CITED2, RPS12, ANXA5, BAMBI, RPA3, TAGLN2, RRM1, ASF1B, ANXA2, LHX2, DMRTA2, ALDOC, TUBB4B, CCNA1, LITAF, ESCO2, FAM111A, NTM, ID3, NPAS4, NEK2, PHGDH, CKB, RASL10A, PDGFRA, SYT4, VIM, PTTG1, DCXR, EOMES, EFNA5, H2AX, SOCS3, HMGN2, GPC4, CCDC34, KIF2C, ID4, CXCR4, SMOC1, EZH2, PFN2, CEBPD, KIF22, BCAN, CIP2A, PTMA, ENC1, RHOB, MKI67, ELAVL2, CENPE, PCDH17, TSC22D4, GADD45B
Column: 41467_2020_17186_MOESM4_ESM.csv--Unnamed_1
Caption: Total and CD**1**  Supplementary data 1

Genes (543): UBE2C, HSPA8, ZNF385D, CA2, MFAP4, HES1, C11orf96, MYBL2, TTK, DUSP6, ANXA1, HEY1, CCNB2, CREB5, SCD5, BGN, SQSTM1, SRPX, TMEM106C, TPM2, CDK1, LRATD1, OLIG2, PRR11, B2M, HERPUD1, KIF20A, SACK1D, TAGLN3, NAMPT, EZH2, NUCKS1, NEK2, BAMBI, CD63, ASPM, NES, KNL1, PON2, S100A13, MELK, SKA1, STMN4, PLP2, TSC22D3, IL32, ATF3, TRIB3, ENC1, EIF4EBP1, GGCT, CALR, NUPR1, HMGB1, PIMREG, CKS1B, OLIG1, HSPA1A, DKK3, ATP1B2, PHLDA3, SLC16A3, RGCC, EMP1, SEC61G, BARD1, MAD2L1, TUBA1C, FOXM1, AURKA, KIF18A, TNFRSF12A, CXXC5, TPI1, PIF1, IL13RA2, GADD45A, LMO1, FTL, LRRN3, SCRG1, ISG15, CITED2, CLDN11, TCF19, H2AX, EMC9, NFKBIA, LIMS1, SELENOP, CXCR4, ESCO2, FAM107A, TPPP3, GMNN, DEPP1, SHD, MSMO1, ODC1, ANXA2, PDIA6, IFIT1, TRIB1, CEP55, TSPYL2, SPOCD1, DBF4, ID2, IFI44L, DUT, MT1M, ATAD2, PHGDH, RHOB, KHDRBS3, SLC2A3, IFITM3, PLTP, ELAVL4, LDHA, RBP1, PBK, H2AZ2, SPARC, ALDOC, DDIT4, LGALS3, MCM5, GAP43, TMPO, GPNMB, PLP1, FABP7, PLK2, CD44, DUSP1, GSX1, MBP, SERPINH1, HSP90B1, CALU, ARL4C, DCX, H2AZ1, PDPN, CENPA, NEK6, SRGN, SMC2, CLSPN, CDKN1A, LMNA, RACGAP1, PHLDA1, SYTL2, RAMP1, CKS2, TUBA1A, DBI, SH3BGRL3, USP1, TYMS, BTBD17, SPC25, APOLD1, SHCBP1, PKM, CENPH, BTG2, SPC24, PLCG2, TROAP, ACTG1, NUF2, GATM, UBC, YBX3, CCL2, NTM, RASD1, CHI3L1, TIMP3, CCN1, TNC, UBE2S, PLPP3, PCLAF, TTYH1, REEP4, SDF2L1, KIF2C, MZT1, S100B, KNSTRN, BUB1, KIF4A, CLU, MAFB, PRC1, H2AC6, MAP1B, MT3, NRGN, PLIN3, SERPINE2, CD99, AGT, NPC2, HSPB1, PFN1, STMN1, CLIC4, PRDX6, RAD21, RHOBTB3, ANP32E, ID4, MIF, PDGFA, TPM4, CAMK2N1, GAPDH, KIFC1, TPX2, PLPPR1, AKAP12, TSC22D4, LMNB1, GLUL, HMMR, CDC25B, DUSP4, VRK1, CCNA2, HLA-DRA, CRYAB, MT1F, RNASEH2A, TGIF1, CENPK, MANF, RFC4, IGFBP3, PLAUR, GTSE1, APOE, HJURP, MFSD2A, ORC6, TUBB6, PSAT1, KIF23, MIS18BP1, DEPDC1, JPT1, CDK6, EPCIP, SGK1, PGM2L1, WEE1, TAGLN, CCDC34, PCNA, IFI6, GADD45B, NCAPG, FBXO5, PEG10, KCNIP1, RANBP1, AP1S2, OCIAD2, VIM, CDKN1C, FXYD6, GAS2L3, ECT2, IER5, ABCC3, PLK1, MT1G, DRAXIN, RHNO1, CKAP2L, CDC25C, SAPCD2, BASP1, IER2, RRM2, TMSB10, TRIM47, CRISPLD1, SLC25A5, RCAN1, GSN, SMS, CENPW, HSPH1, KLF6, GAS1, NSG1, NUSAP1, CNN3, SGO2, PTGDS, EGR2, TTC9B, IGFBP5, NRP2, NCAPH, CD82, EFEMP1, CLIC1, E2F1, MXD3, ASCL1, H1-10, PDIA4, H4C3, LGALS3BP, ALDOA, SMC4, TK1, FTH1, GPR37, APOD, CD9, TM4SF1, GJA1, MT-ND5, VGF, UHRF1, CKB, PSMC3IP, TCIM, DNAJB1, RTKN2, TACC3, MT-ND1, EEF1B2, TMEM158, RPS12, RHEB, IRF1, ARHGAP11A, ZFP36, CITED1, BAG3, PNRC1, ZFP36L1, TMSB4X, MCM3, DTYMK, GGH, DLGAP5, AURKB, CCT5, GLIPR1, G2E3, ACTN1, DIRAS3, DHFR, HMGA1, SERPINE1, CDC20, INAFM1, CSRP2, SLC3A2, IGFBP7, TNFAIP6, DEK, CST3, HLA-B, APOC1, TUBB4B, RAD51AP1, HMGN2, CKAP2, CDCA5, PKMYT1, KIF20B, FEN1, HMGB3, DSN1, ATP1B1, SQLE, RGS2, NKAIN4, LSM5, MAOB, FBXO32, NDC80, MT2A, SOX9, OLFM1, HES6, FOSB, BUB1B, PHF19, CXCL14, ENO1, FANCI, MT1E, S100A1, EIF5A, CEBPD, KLF4, RRM1, KIF22, SPP1, S100A16, PLAT, MGLL, CCND1, CDC45, METRN, SOCS2, C21orf58, ANLN, ZFP36L2, FOS, SERPING1, LYPD1, BIRC5, S100A11, MND1, TUBB2B, H1-2, CENPU, OLFM2, SLC1A3, NTRK2, HES4, RAB13, CEBPB, CDCA8, S100A6, TUBB, SGO1, ASF1B, EMP3, CENPE, CHPF, CA12, GFAP, C12orf75, HOPX, CD74, SDC2, ARL6IP1, RGS16, KLHDC8A, TXN, TUBB2A, MEST, DDIT3, SPRY1, TUBA1B, IGFBP2, JUN, TOP2A, DLL3, AQP4, CENPM, DDX39A, ITM2C, CAVIN1, HLA-A, SCG2, MYC, SOX4, KIF11, SAT1, TAGLN2, UBE2T, HSPA6, LGALS1, BCAN, C1QL1, KPNA2, MCM7, MTHFD2, CCNB1, PTTG1, MKI67, PROM1, GADD45G, PPP1R14A, CCDC80, PLAAT4, SOD2, ARC, HLA-C, TMT1B, MT1X, JUNB, ID1, TSC22D1, NUDT1, BTG3, POC1A, TXNIP, TENT5A, PMP2, P4HB, CNR1, ID3, HSPA5, KIF15, HMGB2, SMIM3, HDGF, EGR1, ATF4, RPA3, WLS, CENPF, RND3, VAMP5, ZWINT, CENPN, S100A10, HTRA1, CPM, TIMP1, CDKN3, CDCA2, IGFBP4, KIF14, PLIN2, HSPA1B, PSRC1, LPL, CDCA3, SPARCL1, SOCS3, TIMP2, CACYBP, PSMB9, C1R, PMP22, SOX11, HSP90AA1
Column: 41467_2020_17186_MOESM5_ESM.csv--List_of_cancer_genes_in_descending_order_of_correlation_with_each_diffusion_component_of_the_roadmap; 41467_2020_17186_MOESM5_ESM.csv--Unnamed_1; 41467_2020_17186_MOESM5_ESM.csv--Unnamed_2
Caption: the whole-tumor samples (Supplementary Fig. 4c). Mirroring the TCGA analysis performed above (Supplementary Fig. **2**)  Supplementary data 2

Paper: PMC7343844
